Paper: PMC11520833
Source: Rummagene, which extracts columns of genes from supplementary tables. Genes are given as human symbols even where the study used another organism, and not in the table's order.

Column: 12903_2024_Article_5038.nxml-Table_1-Gene
Genes (7): BGLAP GAPDH NANOG POU5F1 RUNX2 SOX2 SPP1
